Paper: PMC13672060
Gene lists read by software from the paper's tables and supplementary files (Rummagene). Names were converted to human gene symbols, whatever the organism studied; row order is not kept.

Column: 41390_2025_4343_MOESM3_ESM.xlsx-Supplementary_Table_2_miRNA-mRN-target_Symbol
Genes (239): OPRM1, TCF24, TRPM8, CRYBG1, DNAAF3, LIMK2, GALNT15, HSPB1, FHAD1, LGALS3, GCOM1, GPX3, CD96, STEAP3, CDKN1A, IL1R1, EMP1, PTPRU, TCF19, TNFSF15, BTG2, THBD, BCL2A1, ANXA1, NFATC2, CPB1, PLAU, CD160, PARP9, KRT17, NPAS4, GTF2A1L, MSRB3, FOXQ1, ANTXR2, GPRC5A, PLCXD2, CFAP43, RAC2, KLRD1, OLFML2B, B3GALT2, GBX2, LYZ, FAM181A, DMC1, LAMP3, IL7R, IL18RAP, ATP1B4, ARRDC4, IL1R2, RAB27A, COLEC12, SUCLG2, GPNMB, NR4A2, FLNA, C19orf84, MUC5B, NTNG2, SLAMF1, LIPG, FUT1, CA6, DTX3L, KNTC1, WDR72, DSE, LIF, CYYR1, MAP3K20, SERINC2, EDARADD, PLBD1, SPATA17, CXCL10, RND3, IFI35, SERPINA3, ITGB4, MUC1, TRIM63, SLC6A5, ZNF114, C1RL, FMO2, CDH24, BBC3, GREM1, CT45A1, NIBAN1, C3, KCNE4, SV2C, RUNX1, KMO, PDPN, CCL20, TLCD2, CD109, S100A8, STC2, GEM, TNFRSF10D, IL33, NEUROG2, DEPP1, SCN7A, ZNF367, SUMF1, MR1, CENPK, HILPDA, CPLX3, PIRT, PSCA, EOMES, OSMR, RAD51, RAD54L, TXLNB, C1S, AQP4, RELL1, EVC2, SUSD2, SFRP4, CR1, SERPINH1, MT1H, SLN, FAM81B, RHOF, MMP15, PARD3, RASSF8, SCNN1G, GFRA1, DNAH9, CIDEA, TENT5B, SOD2, PINX1, BCL6, FAM20A, ICAM1, SEC14L6, CREB3L1, FBXO43, GSTA1, EFEMP1, IFIT3, TMEFF1, CXCL11, STK17B, PCDH18, POGLUT3, MCL1, SLC26A1, PARD3B, C2CD4A, STOM, SPC25, CHEK1, INHBE, PLSCR4, NXPH3, SORBS1, MSR1, ITGB5, DOCK11, GADD45B, APOL6, RBBP8, NEIL3, CD274, NRP2, TUBA1C, PROSER2, CENPF, VSTM2B, FSTL1, SYNE2, GMPR, RET, MELK, CRYGS, TESMIN, GBP5, NXPH4, BMP2K, TUBB6, IRF7, SLITRK6, MCM10, OLR1, AP1S2, SAMD4A, SYNM, PARPBP, SIK1, UBXN10, FOS, ARHGAP36, SPARC, CCL19, ITGB3, IGDCC4, KLF6, MESP1, TEAD2, S100A11, DTNA, LHX1, ABCC3, ZFP36, TSPAN6, MLPH, TMEM255A, EMP3, WWTR1, DLEC1, DHRS2, GMNC, EXO1, SLC4A11, FAS, XIRP2, AHNAK, KLF4, IL21R, RFX2, IQUB, ZFPM1, TGFBI, IQGAP3, ANXA2, FOXH1

Column: 41390_2025_4343_MOESM4_ESM.xlsx-Supplementary_Table_3_DEmiRNA_D-MCL1
Genes (238): TEAD2, GMPR, FOXQ1, BTG2, SYNE2, MELK, GBX2, RAC2, PINX1, RBBP8, CENPF, TCF24, KLRD1, TGFBI, PLCXD2, EOMES, TSPAN6, EFEMP1, CR1, CD274, STOM, DNAH9, SEC14L6, RASSF8, ABCC3, LHX1, DLEC1, RUNX1, SPARC, FLNA, IL7R, PARPBP, CCL20, C2CD4A, MUC5B, ITGB5, CA6, TRPM8, NXPH4, XIRP2, LIF, EMP1, TNFSF15, SLAMF1, SUCLG2, RFX2, NRP2, KLF6, SCNN1G, EDARADD, ATP1B4, OLFML2B, FHAD1, MMP15, FBXO43, NEUROG2, MESP1, GEM, OLR1, IL1R1, TLCD2, TENT5B, DSE, ARRDC4, DTNA, BBC3, MCM10, PLSCR4, DMC1, RND3, RAD54L, MSR1, SPATA17, FAS, STEAP3, CHEK1, NIBAN1, PLBD1, BCL6, DHRS2, MSRB3, CDKN1A, GCOM1, NR4A2, SCN7A, EVC2, ANXA1, CDH24, VSTM2B, PROSER2, FSTL1, IL1R2, CCL19, GPX3, EXO1, GPNMB, ANXA2, SLITRK6, SOD2, ITGB3, KRT17, ZFP36, NTNG2, PTPRU, FMO2, THBD, WWTR1, GTF2A1L, FOS, SORBS1, IQGAP3, SV2C, SAMD4A, ANTXR2, LAMP3, MLPH, IL21R, MUC1, COLEC12, SERINC2, AP1S2, CT45A1, CYYR1, WDR72, RHOF, LGALS3, PSCA, CD96, ITGB4, PARP9, C1RL, NPAS4, TMEM255A, OSMR, C1S, GFRA1, GREM1, S100A11, INHBE, C3, EMP3, ARHGAP36, TCF19, MR1, DNAAF3, IRF7, KCNE4, SERPINA3, IFI35, ZNF114, ZNF367, KNTC1, GALNT15, CD109, IL18RAP, GBP5, CXCL10, CRYGS, STK17B, MAP3K20, PARD3B, NXPH3, IFIT3, SLC6A5, ICAM1, SFRP4, RET, OPRM1, TMEFF1, MT1H, GADD45B, CXCL11, RELL1, TUBA1C, SERPINH1, TESMIN, TNFRSF10D, IL33, NEIL3, FOXH1, RAD51, SLN, SIK1, SUMF1, FAM181A, NFATC2, LIMK2, S100A8, CRYBG1, AHNAK, STC2, DOCK11, FUT1, PCDH18, TUBB6, GMNC, PIRT, PLAU, CD160, FAM81B, CPB1, HSPB1, TRIM63, AQP4, POGLUT3, HILPDA, PDPN, B3GALT2, SLC26A1, SUSD2, LIPG, KLF4, KMO, APOL6, UBXN10, CFAP43, C19orf84, CENPK, ZFPM1, SYNM, BMP2K, CPLX3, CREB3L1, FAM20A, IGDCC4, BCL2A1, CIDEA, PARD3, GSTA1, GPRC5A, RAB27A, DTX3L, SPC25, TXLNB, SLC4A11, LYZ, IQUB, DEPP1

Column: 41390_2025_4343_MOESM7_ESM.xlsx-Supplementary_Table_6-string_in-node1
Genes (144): CCL20, S100A11, RAD54L, DTX3L, NR4A2, LYZ, IL21R, CIDEA, EXO1, SLN, SPARC, PARD3, EOMES, RAB27A, GFRA1, CPB1, APOL6, FBXO43, CXCL10, CD160, GALNT15, FLNA, RAC2, IL7R, ABCC3, CENPF, IFIT3, CXCL11, AHNAK, ITGB4, IRF7, CRYGS, SOD2, GSTA1, TUBA1C, B3GALT2, KLF6, IL6, ANTXR2, KRT17, SERPINH1, BMP2K, ICAM1, DTNA, CD96, LHX1, OLFML2B, DMC1, MSR1, CR1, BCL2A1, DLEC1, HSPB1, ARHGAP36, NXPH4, SLC4A11, MCM10, RHOF, IGDCC4, MELK, BBC3, FOXQ1, PARPBP, ANXA2, C1S, PDPN, IL33, ANXA1, IL1B, STEAP3, SLAMF1, FAM20A, CHEK1, DHRS2, ATP1B4, MLPH, GPX3, SCN7A, OPRM1, DNAH9, TNF, IL10, S100A8, EFEMP1, CPLX3, CD274, EMP1, GPNMB, NRP2, IFNG, GBX2, SAMD4A, FSTL1, MR1, C1RL, RUNX1, BCL6, ITGB5, LIF, CCL19, THBD, GEM, DOCK11, KLF4, DNAAF3, CYYR1, GBP5, PLAU, LIMK2, OLR1, NEUROG2, KNTC1, KLRD1, CD109, COLEC12, SERINC2, FOS, ITGB3, NEIL3, MUC5B, LIPG, NFATC2, FOXH1, GMNC, NPAS4, FAS, MCL1, IL18RAP, CREB3L1, RAD51, TCF19, CDKN1A, IL1R2, IFI35, MUC1, CA6, C3, LGALS3, BTG2, TEAD2, CENPK, GADD45B, IQGAP3, IL1R1

Column: 41390_2025_4343_MOESM7_ESM.xlsx-Supplementary_Table_6-string_in-node2
Genes (137): LYZ, PLAU, ANXA2, TNF, ITGB4, NR4A2, KMO, SLC6A5, RND3, CXCL11, TGFBI, NTNG2, PARP9, IFI35, KLRD1, STEAP3, IL1B, RBBP8, RAD54L, FOXH1, WDR72, SFRP4, HSPB1, TRPM8, ICAM1, TNFRSF10D, IFIT3, SPATA17, ZFPM1, TRIM63, RFX2, OPRM1, CR1, RHOF, NXPH4, DNAH9, WWTR1, IL6, OSMR, SLAMF1, EFEMP1, SUCLG2, SERPINA3, GPX3, LIF, LIMK2, ZFP36, MSR1, IFNG, IL7R, MCM10, PARPBP, GSTA1, ITGB5, IL21R, TNFSF15, C1S, KRT17, ITGB3, KLF4, FLNA, SLC4A11, XIRP2, IL1R2, GPNMB, FAS, IL33, STC2, NEIL3, C3, LHX1, CHEK1, CENPK, MCL1, RAB27A, PARD3, S100A11, TUBA1C, BTG2, SORBS1, NFATC2, SYNM, PSCA, MUC1, SPARC, MESP1, ANXA1, CDKN1A, TUBB6, TMEFF1, KNTC1, KLF6, GADD45B, NEUROG2, IL18RAP, MELK, FUT1, IRF7, PARD3B, EOMES, TEAD2, SIK1, EXO1, RUNX1, FOS, BCL2A1, GBP5, RASSF8, LAMP3, FAM20A, SPC25, IL10, SERPINH1, NPAS4, THBD, LGALS3, CCL20, MUC5B, CD274, CXCL10, ZNF367, EMP1, PDPN, IQGAP3, IL1R1, RAC2, CD96, OLR1, GBX2, SOD2, RET, S100A8, FSTL1, STOM, SCNN1G, RAD51, DSE

Column: 41390_2025_4343_MOESM8_ESM.xlsx-Supplementary_Table_7-PPI_conne-name; 41390_2025_4343_MOESM8_ESM.xlsx-Supplementary_Table_7-PPI_conne-shared_name
Genes (175): TEAD2, SPC25, ARHGAP36, CCL20, SPARC, SCNN1G, CREB3L1, ITGB3, ZNF367, SLC6A5, MR1, SLAMF1, FOXH1, EMP1, GFRA1, FOS, PARD3B, AHNAK, CENPF, IL7R, IL33, BCL2A1, EFEMP1, SPATA17, RAB27A, LAMP3, LYZ, GBP5, FUT1, EOMES, NEIL3, SAMD4A, ANXA1, FAM20A, PLAU, THBD, IL1R1, IL1R2, KLRD1, PARPBP, MCL1, SLN, CXCL11, ITGB4, RHOF, CIDEA, RUNX1, RAC2, FSTL1, CD96, STEAP3, PARP9, DOCK11, LIMK2, BMP2K, TMEFF1, SOD2, TCF19, CDKN1A, KLF6, MUC1, ANTXR2, HSPB1, CD274, SFRP4, ITGB5, DNAH9, LGALS3, TGFBI, LIF, IRF7, OLR1, OPRM1, CR1, S100A11, SIK1, C1RL, IL18RAP, FAS, COLEC12, IGDCC4, MSR1, CENPK, APOL6, ABCC3, TUBB6, CD109, EXO1, OLFML2B, DSE, OSMR, NR4A2, DTX3L, SERINC2, RBBP8, RASSF8, NFATC2, GEM, BCL6, S100A8, XIRP2, IL21R, NRP2, PDPN, MUC5B, DMC1, GSTA1, GMNC, TNFRSF10D, C1S, C3, RET, BTG2, ICAM1, B3GALT2, SERPINH1, WDR72, STC2, FOXQ1, KRT17, GPNMB, CCL19, RFX2, FBXO43, NXPH4, ANXA2, IQGAP3, WWTR1, TNFSF15, CPB1, CYYR1, LHX1, TUBA1C, SCN7A, CRYGS, CA6, DHRS2, SYNM, DNAAF3, TRPM8, KNTC1, ATP1B4, SORBS1, ZFP36, GADD45B, DLEC1, GALNT15, CD160, IFIT3, CPLX3, GBX2, RAD51, SERPINA3, FLNA, RAD54L, ZFPM1, NTNG2, NPAS4, STOM, DTNA, MELK, IFI35, CXCL10, SLC4A11, BBC3, CHEK1, PSCA, MLPH, RND3, GPX3, PARD3, NEUROG2, KLF4, MESP1, MCM10
